Paper: PMC7763330
Source: Rummagene, which extracts columns of genes from supplementary tables. Genes are given as human symbols even where the study used another organism, and not in the table's order.

Column: ijms-21-09455.nxml--HDAC
Caption: of epigenetics. Adding and removing acetyl groups occurs through histone acetyltransferases and histone deacetylases (**Table 1**)  The role of histone deacetylase (HDACs) in boneHDAC1HDAC2HDAC3HDAC4HDAC5HDAC7HDAC8HDAC9
Genes (8): HDAC7, HDAC3, HDAC9, HDAC2, HDAC4, HDAC1, HDAC8, HDAC5
